Paper: PMC4214595
Source: Rummagene, which extracts columns of genes from supplementary tables. Genes are given as human symbols even where the study used another organism, and not in the table's order.

Column: cin-suppl.3-2014-033.nxml--CLASSICAL
Caption: upregulated and downregulated master regulators for each subtype are shown in Tables 1 and **2**  List of downregulated master regulators for each GBM subtypeARNTL2KLF16LZTFL1MEF2ANPAS2NR3C2PCGF5PHF15PLAGL1RNF14SATB2STAT6TCEAL7TFPTTLE4
Genes (15): ZNF248, TCEAL7, NR3C2, LDB1, TIAM1, LCOR, MTA3, ZMYND11, ZNF208, IKZF5, KLF13, CHD3, DACH2, MMS19, EZH1

Column: cin-suppl.3-2014-033.nxml--NEURAL
Genes (15): CHD3, JMY, SUDS3, DACH2, LCOR, LDB1, ARID4A, KAT6B, KLF13, IKZF5, EZH1, ZMYND11, ZNF248, ZNF208, MTA3

Column: cin-suppl.3-2014-033.nxml--MESENCHYMAL
Genes (14): TIAM1, IKZF5, KLF13, NR3C2, ZNF248, LDB1, MTA3, CHD3, DACH2, ZMYND11, NCOA1, JMY, KAT6B, EZH1

Column: cin-suppl.3-2014-033.nxml--PRONEURAL
Genes (15): KLF16, TFPT, TCEAL7, TLE4, PCGF5, RNF14, NPAS2, BMAL2, NR3C2, PLAGL1, LZTFL1, STAT6, JADE2, MEF2A, SATB2
